Source: Rummagene, which extracts columns of genes from supplementary tables. Genes are given as human symbols even where the study used another organism, and not in the table's order.

Genes (9): CCR4, CCR5, CCR6, CCR7, CD44, CXCR3, ITGB1, SELL, SELPLG
Column: 12974_2019_Article_1626.nxml--Unnamed_0
Caption: Flow cytometry analysis was performed on Th**1**  Antibodies used for the flow cytometry analysisMix 1 antibodiesCXCR3CCR4CCR6CD44PSGL-1CD62LMix 2 antibodiesLFA-1CCR7CCR5Integrin β7CD29

Paper: PMC6868812
